Source: Rummagene, which extracts columns of genes from supplementary tables. Genes are given as human symbols even where the study used another organism, and not in the table's order.

Genes (1914): A1BG, A2M, A4GALT, AARS1, AARSD1, ABCE1, ABHD14A, ABI3BP, ABRACL, ABRAXAS2, ACADVL, ACAN, ACAT2, ACBD3, ACE, ACE2, ACLY, ACO2, ACTA1, ACTB, ACTN1, ACTN4, ACTR10, ACTR1A, ACTR2, ACTR3, ACY1, ADAM10, ADAM15, ADAMDEC1, ADAMTS1, ADAMTS13, ADAMTS8, ADAMTSL2, ADAMTSL4, ADD1, ADD2, ADGRA3, ADGRE1, ADGRE5, ADGRF5, ADGRG2, ADGRG6, ADGRL4, ADH1C, ADH4, ADIPOQ, ADSL, ADSS2, AEBP1, AFM, AGRN, AGT, AHCY, AHNAK, AHNAK2, AHSA1, AHSG, AIFM1, AK1, AK2, AKAP12, AKR1A1, ALAD, ALB, ALCAM, ALDH16A1, ALDH1A1, ALDH1L1, ALDH2, ALDH9A1, ALDOA, ALDOB, ALOX15, ALPL, AMBN, AMBP, ANGPT2, ANGPTL3, ANGPTL6, ANGPTL8, ANK1, ANKFY1, ANKRD13A, ANKRD28, ANP32A, ANP32B, ANP32E, ANPEP, ANTXR1, ANTXR2, ANXA1, ANXA11, ANXA2, ANXA4, ANXA5, ANXA6, ANXA7, AP1B1, AP2A1, AP2B1, APCS, APEH, APEX1, API5, APLP1, APLP2, APMAP, APOA1, APOA2, APOA4, APOA5, APOB, APOBR, APOC2, APOC3, APOC4, APOD, APOE, APOH, APOM, APP, ARCN1, ARF1, ARF4, ARF5, ARF6, ARHGAP1, ARHGAP30, ARHGAP45, ARHGDIA, ARHGDIB, ARIH1, ARIH2, ARL8A, ARMH4, ARPC1B, ARPC2, ARPC3, ARPC5, ARPC5L, ARSG, ASL, ASPH, ASPN, ASS1, ATCAY, ATF6, ATG3, ATIC, ATP1A1, ATP1B3, ATP2A2, ATP2A3, ATP2B4, ATP5F1A, ATP5F1B, ATP6AP1, ATP6AP2, ATP6V1A, ATP6V1B2, ATP6V1H, AVIL, AXL, AZGP1, AZU1, B2M, B3GALNT1, B3GNT2, B3GNT7, B3GNT8, B3GNT9, B4GALT1, B4GALT3, B4GALT5, B4GAT1, BABAM2, BAG6, BASP1, BCAM, BCAT1, BCL2L13, BCL2L15, BDH2, BGN, BHMT, BIN1, BIN2, BLK, BLMH, BLOC1S1, BLVRB, BMP1, BMP10, BOD1L1, BPIFA1, BPIFB1, BPIFB3, BPNT2, BRIX1, BRK1, BSDC1, BSG, BTD, BTF3, BTF3L4, BYSL, BZW1, BZW2, C1QA, C1QB, C1QC, C1QTNF3, C1R, C1RL, C1S, C2, C3, C4A, C4BPA, C4BPB, C5, C5AR1, C6, C7, C8A, C8B, C8G, C9, CA2, CACNA2D1, CACYBP, CAD, CADM1, CALD1, CALR, CALU, CAMK2D, CAND1, CAND2, CANX, CAP1, CAPG, CAPN1, CAPN2, CAPN5, CAPNS1, CAPRIN1, CAPZA1, CAPZA2, CAPZB, CASS4, CAST, CAT, CAVIN1, CAVIN2, CAVIN3, CBR3, CBX5, CCAR1, CCAR2, CCBE1, CCDC126, CCER2, CCL16, CCN2, CCT2, CCT3, CCT4, CCT5, CCT6A, CCT7, CCT8, CD109, CD14, CD163L1, CD177, CD2, CD226, CD247, CD248, CD34, CD36, CD38, CD3D, CD3E, CD3G, CD44, CD46, CD47, CD48, CD5, CD55, CD58, CD5L, CD6, CD74, CD81, CD86, CD8A, CD93, CD96, CDC37, CDC42, CDH1, CDH11, CDH13, CDH15, CDH16, CDH17, CDH19, CDH2, CDH3, CDH5, CDH6, CDHR5, CDK2, CDK5RAP3, CDK6, CEL, CELSR2, CERT1, CFB, CFD, CFH, CFI, CFL1, CFP, CGREF1, CHAD, CHGA, CHGB, CHI3L1, CHL1, CHRDL2, CHST1, CHST11, CHST12, CHST15, CHST3, CHST7, CIAO2A, CILP, CILP2, CIRBP, CKB, CKM, CLCA1, CLEC11A, CLEC14A, CLEC1B, CLEC3A, CLEC3B, CLIC1, CLIC5, CLINT1, CLIP1, CLNS1A, CLSTN1, CLSTN3, CLTA, CLTC, CLU, CNDP2, CNMD, CNN2, CNP, CNRIP1, CNTN1, COL11A1, COL11A2, COL12A1, COL14A1, COL15A1, COL18A1, COL1A1, COL2A1, COL3A1, COL5A1, COL5A2, COL5A3, COL6A1, COL6A2, COL6A3, COL6A5, COL6A6, COL7A1, COL9A1, COL9A2, COLEC10, COLEC11, COLEC12, COLGALT1, COMP, COMT, COPA, COPB1, COPB2, COPE, COPG1, COPG2, COPS2, COPS3, COPS4, COPS5, COPS6, COPS7A, COPS8, COPZ1, CORO1A, CORO1B, CORO1C, CORO7, COX4I1, COX5A, COXFA4, CP, CPAMD8, CPB2, CPE, CPN1, CPN2, CPNE1, CPNE3, CPOX, CPS1, CPSF6, CREG1, CRELD2, CRISP3, CRP, CRTAC1, CRTAP, CRYAB, CS, CSE1L, CSF1, CSF1R, CSK, CSNK2A1, CSNK2B, CSPG4, CSPG5, CSRP1, CST3, CTHRC1, CTNNB1, CTRL, CTSA, CTSB, CTSD, CTSF, CTSL, CTSS, CUL1, CUTA, CX3CL1, CYB5R3, CYC1, CYFIP1, CYFIP2, CYRIB, DAG1, DAP3, DARS1, DBN1, DBNL, DCHS1, DCN, DCTN1, DCTN2, DCTPP1, DCXR, DDAH1, DDB1, DDI2, DDOST, DDR1, DDX17, DDX21, DDX39A, DDX39B, DDX3X, DDX46, DDX5, DEK, DHRS11, DHX15, DHX9, DIAPH1, DIPK2B, DKK3, DKKL1, DLAT, DLD, DMBT1, DMKN, DMP1, DMTN, DNAJA1, DNAJA2, DNAJC3, DNER, DNM1L, DNM2, DNPEP, DPEP2, DPP4, DPT, DPYD, DPYS, DPYSL2, DRG1, DRG2, DSC2, DSG1, DSG2, DSP, DSPP, DSTN, DUT, DYNC1H1, DYNLL1, DYNLRB1, ECHDC1, ECM1, ECM2, EEF1A1, EEF1B2, EEF1D, EEF1G, EEF2, EFEMP1, EFEMP2, EFHD2, EFTUD2, EGFL8, EGFLAM, EHBP1L1, EHD1, EHD2, EHD3, EHD4, EIF1AX, EIF2S1, EIF2S2, EIF2S3, EIF3A, EIF3B, EIF3D, EIF3E, EIF3F, EIF3H, EIF3I, EIF3J, EIF3L, EIF3M, EIF4A1, EIF4B, EIF4G1, EIF4G2, EIF4H, EIF5, EIF5A, EIF5B, EIF6, ELAC2, ELANE, ELOB, ELOC, EMILIN1, EMILIN2, EMILIN3, ENDOD1, ENO1, ENO3, ENOSF1, ENPEP, ENPP2, EPB41, EPB42, EPHX2, EPN2, EPRS1, EPS15, ERAP1, ERBIN, ERP29, ERP44, ESD, ESM1, ESYT1, ETF1, ETFA, ETFB, EWSR1, EXT2, EXTL1, EXTL2, EXTL3, EZR, F10, F11, F11R, F12, F13A1, F13B, F2, F5, F7, F8, F9, FAF1, FAM114A1, FAM114A2, FAM177A1, FAM20A, FAM20C, FAM234A, FAP, FASN, FAT4, FAU, FBL, FBLN1, FBLN2, FBLN5, FBLN7, FBN1, FBN2, FBN3, FBP1, FBXO44, FBXO7, FCAMR, FCER1G, FCER2, FCGBP, FCGR2B, FCGR3A, FCGRT, FCMR, FCN1, FCN2, FCRLA, FERMT3, FETUB, FGA, FGB, FGFR1, FGFR2, FGFR3, FGFR4, FGG, FGL1, FGL2, FGR, FH, FHL1, FHOD1, FIS1, FKBP10, FKBP3, FKBP4, FKBP9, FLII, FLNA, FLNB, FLNC, FLOT1, FLOT2, FLT4, FMNL1, FMOD, FN1, FNBP1, FNDC1, FOLR1, FRAS1, FREM2, FRK, FRYL, FSCN1, FST, FSTL1, FSTL3, FUBP1, FUCA2, FYB1, FYN, G3BP1, G3BP2, G6PD, GABARAP, GAK, GAL3ST4, GALK1, GALNT15, GALNT2, GALNT5, GANAB, GAPDH, GAPVD1, GARS1, GART, GAS1, GAS6, GASK1B, GBP1, GC, GCLC, GCLM, GCN1, GCNT1, GDF2, GDI1, GDI2, GET3, GFPT1, GFRA2, GGH, GGT1, GGT7, GHRL, GIMAP4, GINM1, GKN2, GLA, GLCE, GLIPR2, GLO1, GLT8D1, GLUD1, GMFG, GNA13, GNAI2, GNAI3, GNB1, GNB2, GNB4, GNL1, GNPDA2, GNPTG, GOLIM4, GOLM1, GOLM2, GOT2, GP1BB, GP2, GP5, GP9, GPC1, GPC3, GPC4, GPC6, GPD2, GPI, GPLD1, GPNMB, GPS1, GPSM3, GPX1, GPX3, GPX6, GRAP2, GRM5, GRN, GRWD1, GSDMB, GSN, GSPT1, GSR, GSTM3, GSTO1, GSTP1, GTF2I, GYS1, H1-2, H1-3, H2AC11, H2AC18, H2AZ2, H3-3A, H6PD, HABP2, HADHA, HADHB, HAPLN1, HAPLN3, HARS1, HBB, HCLS1, HDGF, HEG1, HEPH, HGFAC, HHIP, HK3, HMCN2, HMGB1, HMGB2, HMGCS1, HNRNPA1, HNRNPA2B1, HNRNPA3, HNRNPAB, HNRNPC, HNRNPD, HNRNPDL, HNRNPF, HNRNPH1, HNRNPH2, HNRNPH3, HNRNPK, HNRNPL, HNRNPM, HNRNPR, HNRNPU, HNRNPUL2, HP, HPCA, HPN, HPRT1, HPX, HRG, HS3ST3A1, HS6ST1, HSP90AA1, HSP90AB1, HSP90B1, HSPA1B, HSPA4, HSPA5, HSPA6, HSPA8, HSPA9, HSPB1, HSPB6, HSPD1, HSPE1, HSPG2, HSPH1, HTRA1, HUWE1, HYOU1, IARS1, IBSP, ICAM1, ICAM3, ICOSLG, IDE, IDH1, IDH2, IFI27, IFI6, IFITM1, IFNGR1, IGDCC4, IGF2, IGF2BP3, IGF2R, IGFALS, IGFBP1, IGFBP2, IGFBP3, IGFBP4, IGFBP5, IGFBP6, IGFBP7, IL16, IL17RA, IL1R2, IL1RAP, IL6R, IL6ST, IL7R, ILF2, ILF3, ILK, IMP4, IMPDH2, IMPG2, INHBA, INHBB, INHBC, INPP1, IPO4, IPO5, IPO7, IPO9, IQGAP1, IQGAP2, IRAK2, ISLR, ISM1, ITGA2, ITGA2B, ITGA4, ITGA5, ITGA6, ITGAE, ITGAL, ITGB1, ITGB2, ITGB3, ITGB5, ITGB6, ITGB7, ITGBL1, ITIH1, ITIH2, ITIH3, ITIH4, ITM2B, ITM2C, JAML, JCHAIN, JMJD6, KAZALD1, KCNAB2, KCTD12, KERA, KHDRBS1, KHSRP, KIAA1549, KIF2A, KIRREL2, KIT, KLC1, KLKB1, KNG1, KPLCE, KPNA1, KPNA3, KPNA4, KPNB1, KRT1, KRT10, KRT17, KRT18, KRT19, KRT2, KRT3, KRT5, KRT7, KRT74, KRT75, KRT77, KRT78, KRT8, KRTDAP, KYNU, L1CAM, LAMA2, LAMA3, LAMA4, LAMA5, LAMB1, LAMB2, LAMC1, LAMP1, LAMTOR1, LAP3, LASP1, LAT, LBP, LCAT, LCK, LCN2, LCP1, LCP2, LDHA, LDHB, LDLR, LGALS1, LGALS3, LGALS3BP, LGMN, LIMS1, LIMS2, LIPC, LIPG, LMAN2, LMNA, LMNB1, LOX, LOXL1, LPL, LPXN, LRP1B, LRP4, LRP5, LRP8, LRPPRC, LRRC15, LRRC34, LRRC4B, LRRC59, LRRFIP1, LSAMP, LSM3, LSM4, LSP1, LTA4H, LTBP1, LTBP2, LTBP4, LTF, LUC7L3, LUM, LY6G6F, LY75, LYN, LYPD8, LYPLA1, LYVE1, MACROH2A1, MADCAM1, MAN1A1, MAN1C1, MAN2A1, MAN2A2, MAN2B1, MAP2K2, MAPK14, MAPRE1, MAPRE2, MARCKS, MARCKSL1, MASP1, MASP2, MAT2A, MATN1, MATN3, MATN4, MATR3, MBL2, MC4R, MCAM, MCM2, MCM3, MCM5, MCM7, MDH1, MDH2, MDK, ME1, MEGF10, MEGF6, MEGF9, MEPE, MERTK, MET, METAP2, MFAP2, MFAP4, MFAP5, MFGE8, MGAM, MGAT1, MGAT2, MGAT3, MGAT5, MGLL, MGP, MIA2, MIA3, MICAL1, MICOS10, MIF, MINPP1, MLEC, MMP1, MMP14, MMP19, MMP2, MMP3, MMP8, MMP9, MMRN1, MMRN2, MOB1A, MPO, MPP1, MRC1, MRC2, MRI1, MRPL49, MS4A1, MSH6, MSN, MST1, MSTN, MTHFD1, MTTP, MUC2, MYBPC2, MYH1, MYH4, MYH7, MYH9, MYL1, MYL11, MYL12A, MYL4, MYL6, MYL9, MYLK, MYO1C, MYO1E, MYO1G, MYOC, MYOM2, NACA, NADK, NAP1L1, NAP1L4, NAPA, NAPRT, NARS1, NASP, NAXD, NBEAL2, NBL1, NCAM1, NCAN, NDRG1, NDRG2, NDUFAB1, NDUFS1, NELL2, NEO1, NES, NGFR, NHERF1, NIBAN1, NICOL1, NID1, NID2, NIF3L1, NME1, NME2, NME3, NNT, NONO, NOP56, NOTCH1, NOTCH2, NOTCH3, NOTUM, NPEPPS, NPL, NPM1, NPTX2, NRAS, NRBP1, NRCAM, NRDC, NRP1, NRP2, NRXN1, NSF, NSFL1C, NT5C2, NTN1, NTRK2, NUCB1, NUCB2, NUCLEOLIN, NUDT5, NUTF2, OAF, OGFR, OGN, OIT3, OLA1, OLFM1, OLFM2, OLFML1, OLFML2B, OLFML3, OMD, ORM1, OS9, OSBP, OSMR, OSTF1, OSTM1, OTOR, OVGP1, OXSR1, P3H1, P4HA1, P4HA2, P4HB, PA2G4, PABPC1, PABPN1, PACSIN2, PAFAH1B1, PAFAH1B2, PAG1, PAICS, PAK2, PAM, PAPLN, PARK7, PARP1, PARVB, PCBP1, PCBP2, PCDH1, PCDH12, PCDH18, PCDH19, PCDH7, PCDHAC2, PCDHGA4, PCDHGA6, PCDHGB1, PCK2, PCMT1, PCNA, PCOLCE, PCSK1N, PCSK2, PCSK5, PCSK6, PCSK9, PCYOX1, PDCD10, PDCD5, PDCD6, PDCD6IP, PDCL3, PDE3A, PDE5A, PDGFC, PDGFRA, PDGFRB, PDHA1, PDHB, PDIA3, PDIA4, PDIA6, PDLIM1, PDLIM5, PDLIM7, PDXDC1, PDZK1, PEAR1, PEBP1, PECAM1, PEPD, PF4, PFDN2, PFKM, PFKP, PFN1, PGAM1, PGAM2, PGC, PGD, PGK1, PGLYRP1, PGLYRP2, PGM3, PGP, PGRMC1, PHB1, PHB2, PHGDH, PI16, PICALM, PIGR, PIK3IP1, PIP4K2A, PITHD1, PKD1, PKDCC, PKM, PKN1, PKP1, PLA1A, PLA2G12B, PLA2G4A, PLA2G7, PLCB3, PLCH1, PLEC, PLEK, PLEKHF2, PLG, PLIN1, PLIN3, PLIN4, PLIN5, PLOD1, PLOD3, PLS3, PLTP, PLVAP, PLXDC1, PLXDC2, PLXNB1, PNP, PODN, PODXL, PODXL2, PON1, PON3, POSTN, PPA1, PPBP, PPFIBP1, PPIA, PPIB, PPIC, PPIF, PPM1B, PPM1F, PPM1L, PPP1CA, PPP1CB, PPP1R12A, PPP1R3D, PPP1R7, PPP2CA, PPP2R1A, PPP2R1B, PPP2R5A, PPP3CA, PPP6C, PPP6R1, PPP6R3, PRDX1, PRDX2, PRDX3, PRDX4, PRDX5, PRDX6, PRELP, PRG4, PRKACB, PRKAR2A, PRKAR2B, PRKCB, PRKCD, PRKCSH, PRMT1, PRMT5, PROC, PROCR, PROS1, PRPF19, PRPF8, PRPS1, PRRC1, PRSS23, PRUNE1, PRXL2A, PSAP, PSAT1, PSMA1, PSMA2, PSMA3, PSMA4, PSMA5, PSMA6, PSMA7, PSMB1, PSMB10, PSMB2, PSMB3, PSMB4, PSMB6, PSMB7, PSMB8, PSMB9, PSMC1, PSMC2, PSMC3, PSMC4, PSMC5, PSMC6, PSMD1, PSMD11, PSMD12, PSMD13, PSMD14, PSMD2, PSMD3, PSMD4, PSMD5, PSMD6, PSMD7, PSMD8, PSME1, PSME2, PSME3, PSMF1, PTBP1, PTGDS, PTGES3, PTGFRN, PTK7, PTMS, PTN, PTPN6, PTPRC, PTPRCAP, PTPRF, PTPRG, PTPRJ, PTPRK, PTPRS, PTPRZ1, PTX3, PUF60, PURA, PURB, PYCR3, PYGB, PYGL, PYGM, PZP, QSOX1, QSOX2, RAB10, RAB11B, RAB14, RAB15, RAB18, RAB1A, RAB1B, RAB27A, RAB27B, RAB2A, RAB33B, RAB35, RAB5B, RAB5C, RAB6A, RAB7A, RAB8A, RAC1, RAC2, RACK1, RAD23A, RAD23B, RALA, RAN, RANBP1, RANBP3, RAP1A, RAP1B, RAP1GAP2, RAP1GDS1, RAP2A, RARRES1, RARS1, RASA3, RASGRP2, RBBP7, RBM39, RBMX, RBP4, RBX1, RCC2, RCN1, RCN2, RCN3, RDX, REEP5, RELN, REPS1, RETN, RFC4, RHEB, RHEX, RHOA, RHOG, RIPOR2, RNASE4, RNF123, RNH1, RNPEP, ROCK2, RPL10, RPL10A, RPL11, RPL12, RPL13, RPL13A, RPL14, RPL15, RPL17, RPL18, RPL18A, RPL19, RPL21, RPL22, RPL23, RPL23A, RPL24, RPL27, RPL27A, RPL3, RPL30, RPL31, RPL32, RPL36, RPL37A, RPL38, RPL4, RPL5, RPL6, RPL7, RPL7A, RPL8, RPL9, RPLP0, RPLP1, RPLP2, RPN1, RPS10, RPS11, RPS12, RPS13, RPS14, RPS15A, RPS16, RPS17, RPS18, RPS19, RPS2, RPS20, RPS23, RPS24, RPS25, RPS26, RPS28, RPS3, RPS3A, RPS4X, RPS5, RPS6, RPS7, RPS8, RPS9, RPSA, RRAS, RRM1, RRS1, RSU1, RTN3, RTN4, RTN4RL2, RUVBL1, RUVBL2, S100A11, S100A12, S100A4, S100A8, S100A9, SAA2, SAA4, SAE1, SAFB, SAR1B, SARS1, SBSN, SBSPON, SCARA5, SCARB2, SCG3, SCGB3A1, SCN2A, SCPEP1, SCUBE1, SCYL1, SDC1, SDC2, SDC4, SDCBP, SDF4, SDHB, SDSL, SELL, SELP, SEMA4B, SEPTIN1, SEPTIN7, SEPTIN9, SERBP1, SERPINA1, SERPINA11, SERPINA5, SERPINA7, SERPINB1, SERPINB10, SERPINB12, SERPINB5, SERPINC1, SERPIND1, SERPINE1, SERPINE2, SERPINF1, SERPINF2, SERPING1, SERPINH1, SERPINI1, SET, SEZ6L, SF3A1, SF3B1, SF3B3, SFN, SFPQ, SFRP1, SFRP4, SFTPB, SGTA, SH3BGR, SH3BGRL3, SHMT2, SIRT2, SIT1, SKAP2, SKP1, SLAMF9, SLC25A3, SLC25A5, SLC25A6, SLC2A3, SLC3A2, SLC44A1, SLC44A2, SLC4A1, SLC8A3, SLK, SMOC1, SMPD1, SMPDL3B, SMYD5, SNAP23, SNCG, SND1, SNED1, SNRNP200, SNRNP70, SNRPA, SNRPB, SNRPD1, SNRPD3, SNRPE, SNRPF, SNRPG, SNX15, SNX2, SNX9, SOD3, SORD, SORL1, SORT1, SPARC, SPARCL1, SPN, SPOCK2, SPON1, SPON2, SPP1, SPP2, SPR, SPTA1, SPTAN1, SPTB, SPTBN1, SQSTM1, SRC, SRGN, SRI, SRL, SRM, SRP14, SRPX, SRRT, SRSF1, SRSF2, SRSF3, SRSF7, SSC5D, SSH3, SSR4, SSRP1, ST13, ST3GAL1, ST3GAL6, ST6GAL1, ST8SIA2, ST8SIA4, ST8SIA5, STAT1, STAT3, STAT6, STC2, STIM1, STIP1, STK10, STK24, STK26, STK4, STOM, STRAP, STX11, STXBP2, SUB1, SUCLG1, SUCO, SULT1A3, SULT2A1, SUMF1, SUMO2, SUPT16H, SURF4, SUSD1, SUSD5, SVEP1, SYAP1, SYNCRIP, SYTL4, TAF15, TAGLN2, TALDO1, TAOK3, TARS1, TAS1R1, TBC1D15, TBC1D17, TBCD, TCN2, TCP1, TES, TF, TFF3, TFG, TFRC, TG, TGFB1, TGFB1I1, TGFB2, TGFBI, TGFBR3, TGM2, THBD, THBS1, THBS2, THBS3, THBS4, THSD1, THY1, TIMD4, TIMP2, TIMP3, TINAGL1, TKFC, TKT, TKTL1, TLN1, TMED10, TMED5, TMED8, TMED9, TMEM132E, TMEM263, TMEM59, TMOD1, TNC, TNFAIP6, TNFSF13, TNFSF9, TNIK, TNN, TNNC2, TNNI2, TNNT3, TNPO1, TNXB, TOLLIP, TOP2A, TOR1B, TP53BP1, TPD52L1, TPI1, TPM1, TPM2, TPM3, TPM4, TPP1, TPP2, TPST1, TPST2, TPT1, TRA2B, TRAP1, TRAPPC3, TREML1, TRIM26, TRIM28, TSC22D4, TSKU, TSN, TSPAN14, TTLL12, TTR, TUBA1A, TUBA4A, TUBA8, TUBAL3, TUBB, TUBB1, TUBB2A, TUBB4A, TUBB4B, TUBB6, TUFM, TWF2, TWSG1, TXN, TXNDC15, TXNDC17, TXNDC5, TXNL1, TXNRD1, U2AF1, U2AF2, UBA1, UBA2, UBA5, UBA52, UBAC1, UBASH3B, UBE2H, UBE2L3, UBE2M, UBE2O, UBE2Q1, UBE2R2, UBE2Z, UBR4, UBXN1, UFM1, UGDH, UGGT1, UMODL1, UMPS, USO1, USP14, USP15, USP5, USP9X, VASN, VASP, VAT1, VAV1, VCAM1, VCAN, VCL, VCP, VDAC1, VDAC2, VGF, VIM, VLDLR, VPS35, VPS4A, VTN, VWA1, VWCE, VWF, WARS1, WAS, WASF2, WDR1, WDR12, WDR37, WDR44, WDR77, WDR91, WFDC2, WFIKKN2, WNK1, XPNPEP2, XPO1, XPO5, XPOT, XYLT1, XYLT2, YARS1, YBX1, YKT6, YOD1, YWHAB, YWHAE, YWHAG, YWHAH, YWHAQ, YWHAZ, ZAP70, ZFYVE19, ZMPSTE24, ZNF770, ZP3, ZYX
Column: 41467_2026_75759_MOESM3_ESM.xlsx-Sheet1-Gene_Name

Paper: PMC13503775
